Paper: PMC3564119
Source: Rummagene, which extracts columns of genes from supplementary tables. Genes are given as human symbols even where the study used another organism, and not in the table's order.

Column: viruses-05-00226.nxml--Gene
Caption: predicted to bind near the promoters using the PWM developed by Dresang et al. (**Table 1**)  Genes whose transcription is reported to be regulated by EBNA1. The Position Weighted Matrix (PWM) developed by Dresang et al. [22] predicts EBNA1-binding sites associated with only a subset of genes with increased mRNA levels in the presence of EBNA1. The PWM was used to predict EBNA1-binding sites within 20 kilobase pairs (kbp), both 5’ and 3’, of the transcriptional start site of the listed gene. The position P-value is a measure of the probability that a random sequence would match the consensus site as well as the sequence of interest [22,31]. The position P-value for the lowest affinity EBNA1-binding site within the EBV genome to which EBNA1 is functionally bound (Rep* Site 2) is 7.7E-05. *MYO1C has three alternative transcription start sitesNox 2HDAC3MAP3K1PBX2MYO1C-1*MYO1C-2*MYO1C-3*c-JunATF2STAT 1CCL18CCL3CCL4TIAL1
Genes (9): ATF2, HDAC3, MAP3K1, JUN, PBX2, CCL18, CCL4, TIAL1, CCL3
